Paper: PMC2741198
Source: Rummagene, which extracts columns of genes from supplementary tables. Genes are given as human symbols even where the study used another organism, and not in the table's order.

Column: 0030240.nxml--Negative
Caption: CD14, CD19, CD34, CD45 and HLA-DR, in addition to representative endothelial markers like CD318-10 (**Table 2**)  General surface markers for MSCsCD14CD19CD31CD34CD45HLA-DR
Genes (5): CD19, PTPRC, CD34, CD14, PECAM1
